Paper: PMC10025971 (part 7 of 16)
Source: Rummagene, which extracts columns of genes from supplementary tables. Genes are given as human symbols even where the study used another organism, and not in the table's order.

Column: mmc13.xlsx-UVM-id
Caption: Table S12. Changes of mRNA in the high CPI group across TCGA 33 cancer types, related to Figure 5
Genes (756): AANAT ABCA3 ABCA9 ABCB4 ABHD8 ABI3BP ABLIM1 ACCSL ACOX2 ACSF2 ACSL6 ACSS3 ADAM11 ADAM33 ADAMTS1 ADCY1 ADGRB1 ADM2 AHCYL2 AHNAK2 AKAP3 AKAP5 ALDH1L1 ALK AMDHD1 AMER2 ANG ANK3 ANKRD35 ANKRD53 ANLN AP1S3 AP3B2 APC2 APOBEC2 APOBEC3B ARAP3 ARC ARHGAP11A ARHGAP24 ARHGEF35 ARHGEF37 ARHGEF5 ARMH4 ARX ASB9 ASCL1 ASIP ASPG ASPM ASRGL1 ASXL3 ATAD2 ATAD3C AURKB AVPR2 AZGP1 BAG2 BAP1 BCHE BCL11A BEAN1 BEND5 BEX1 BEX5 BFSP2 BIRC5 BLK BMP3 BUB1 BUB1B C16orf86 C1QL4 C5orf34 CA12 CA4 CA8 CABCOCO1 CABP1 CACNA1D CACNA1H CADM1 CADPS CALHM2 CAMK2B CAMK2N2 CAMSAP3 CAPN9 CARD11 CASZ1 CATSPERT CCDC13 CCDC68 CCDC80 CCL17 CCN5 CCNA2 CCNB2 CCNE2 CD22 CD82 CDC25C CDC6 CDCA7 CDH1 CDH20 CDHR1 CDK1 CDK15 CDKN2A CDKN3 CDO1 CELF2 CELF5 CELSR3 CENPA CENPE CENPF CENPU CEP55 CFAP418 CFAP43 CFAP53 CFAP61 CFAP65 CFAP77 CFAP91 CGN CHAC1 CHADL CHGB CHL1 CHRNB2 CIBAR1 CKAP2L CKS2 CLEC11A CNTN1 CNTN3 COBLL1 COL11A1 COL11A2 COL24A1 COL8A1 COX6A2 CPA2 CPAMD8 CPED1 CPLX2 CPLX3 CPS1 CPVL CPZ CRACR2A CRELD1 CRHR1 CST1 CST6 CTF1 CTHRC1 CXCL13 CYP1B1 CYP27C1 CYP39A1 CYP46A1 DAPL1 DCN DCT DDX25 DEPDC1 DEPDC1B DEPDC7 DERL3 DIAPH2 DIO2 DKKL1 DLG2 DLGAP3 DLGAP5 DLL3 DLL4 DMD DMRT2 DNAH2 DNAH9 DNAJC22 DNALI1 DOCK10 DOCK11 DOK5 DPP10 DPP6 DPYSL2 DRC3 DTL DUOX1 DUSP15 DYNC1I1 DYSF E2F5 E2F7 E2F8 EDN3 EDNRB EFEMP1 EFEMP2 EFNB3 EFS ELAVL3 ELFN2 EMCN ENDOU ENO3 ENPP2 EPHA8 EPHB6 ERCC6L ESCO2 ESM1 ESPN ESRRG EXTL1 EYA2 EZH2 F7 FABP5 FAM107A FAM110C FAM111B FAM135B FAM184B FAM20A FAM24B FAP FBP2 FBXL16 FBXO17 FBXO43 FCGR2B FCHO1 FCN1 FERMT3 FFAR3 FGF1 FHDC1 FIBIN FIGNL2 FKBP1B FKBP5 FLG FMO2 FOXM1 FUT3 FXYD1 FZD10 GABRA5 GALNT18 GAP43 GATA4 GCNA GGT5 GIPC3 GJC1 GJC3 GLI2 GLT1D1 GNAO1 GNG3 GPC4 GPR153 GPR156 GPR158 GPR17 GPR27 GPR61 GPR62 GREB1L GRIA4 GRID1 GRIK2 GRIK3 GRIK5 GRIN2A GSTA3 GTSE1 GXYLT2 HAAO HCN1 HENMT1 HEY2 HFE HHATL HJURP HLF HMMR HNMT HOMER2 HOOK1 HPDL HPGD HPN HRH3 HSD17B1 HSPB3 HTR2B HTRA3 HYAL1 HYDIN HYKK ID2 ID4 IFI16 IGFBP6 IGLON5 IHH IL12RB2 IL3RA ILDR2 INKA1 INSYN2B IQGAP3 IRF1 IRF6 IRS4 ISG20 ISLR ISLR2 ISM1 ITGA11 ITGB4 ITGBL1 ITPR2 JPH1 JPH3 JPH4 KCNA5 KCNA6 KCNC3 KCNG2 KCNN4 KCNQ2 KHDRBS3 KIAA1217 KIAA1549L KIF11 KIF14 KIF15 KIF18A KIF18B KIF20A KIF2C KIF7 KIT KLF14 KLF8 KLK13 KNL1 KREMEN2 KRT36 KRTAP5-2 L1CAM LAMA2 LAMB2 LDHD LEKR1 LGI4 LILRA2 LIMS2 LINGO2 LMCD1 LMTK3 LNP1 LOC728392 LOXL4 LPAR1 LRRK2 LRRTM2 LTBP2 LTBP4 LURAP1 LY96 LYPD3 LYPD5 MAG MAGEL2 MAL2 MANEAL MANSC1 MAOA MAP10 MAP1LC3C MAP3K13 MAP6 MAPK12 MAST1 MAT1A MATK MATN3 MCM10 MCUB ME1 ME3 MEGF10 MELK MEOX1 MFAP4 MGP MID2 MKI67 MLIP MMP1 MND1 MOCOS MPL MPP4 MPPED2 MPZ MRAP MRAP2 MROH7 MSC MST1 MT1F MTBP MTUS1 MUC5B MYEOV MYH14 MYO7A MYO7B MYOM1 NALCN NAP1L2 NBPF15 NCAM2 NCAN NCAPG NCAPH NCKAP5 NCR3LG1 NDC80 NDN NDNF NEFM NEIL3 NEK2 NETO2 NEXN NIBAN1 NIPSNAP3B NLRP2 NLRP9 NMU NQO1 NR6A1 NRN1 NRROS NSG1 NT5E NTF3 NTNG1 NTRK2 NUF2 NUSAP1 NYNRIN OIP5 OLIG1 OR2A4 OR2A7 OSBP2 OSBPL3 OVOL1 OXER1 PADI1 PAEP PAIP2B PALD1 PALM PALMD PARPBP PATL2 PBK PBX1 PCBP3 PCBP4 PCDH20 PCDHA10 PCDHA11 PCDHA12 PCDHA13 PCDHA2 PCDHA3 PCDHA4 PCDHA6 PCDHA7 PCDHAC1 PCDHAC2 PCDHB10 PCDHB15 PCDHB16 PCDHB2 PCDHB3 PCDHB4 PCDHB6 PCDHB7 PCDHB9 PCDHGB5 PCLAF PCOLCE2 PCSK1 PCSK1N PCYT1B PDE4B PDGFRA PDK4 PEG3 PERM1 PGCKA1 PI15 PIGZ PIK3C2A PIWIL4 PKLR PLA1A PLAAT1 PLCD1 PLEKHG4 PLEKHG4B PLEKHG6 PLK1 PLSCR4 PLXNB1 PODN POLA1 POLE2 POMC POMGNT2 POSTN PPARGC1A PPM1K PPP1R14C PPP1R3C PRLR PRPH PRRT4 PRUNE2 PSD PSD2 PSD4 PSTPIP1 PTH1R PTPRT PYHIN1 PYY RAD51AP1 RAD54B RAD54L2 RADIL RANBP17 RAPGEF3 RARB RARRES2 RASIP1 RBFOX1 RBP4 RCN3 RCOR2 RFLNA RFTN2 RGL3 RGR RHCG RHOF RIMS4 RNASE4 RNF125 RNF208 RNF43 ROBO1 ROPN1 ROPN1B RORC RP1L1 RPH3A RRM2 RTN1 RTN2 RUMY1 RUMY2 S100B SACK1D SAMD11 SAMD12 SAP30 SATB1 SCAMP5 SCAND3 SCARA5 SCCPDH SCN5A SCN8A SCRN1 SCRT1 SCUBE1 SEC14L5 SEL1L3 SELP SEMA3B SERPINB9 SFTA2 SGCA SHANK1 SHANK2 SHC4 SHCBP1 SHE SHISA2 SIX3 SIX4 SKA1 SKA3 SLC12A5 SLC14A1 SLC16A11 SLC16A6 SLC1A1 SLC1A4 SLC24A3 SLC25A21 SLC25A38 SLC28A1 SLC29A2 SLC37A2 SLC38A8 SLC3A1 SLC47A1 SLC52A3 SLC6A11 SLC6A6 SLC8A2 SLCO5A1 SLPI SMPDL3B SNCA SOCS2 SORBS2 SORL1 SOSTDC1 SOX5 SOX9 SPAG1 SPATA31A1 SPATA31A5 SPC25 SPEF1 SPINT1 SPTBN4 SPTBN5 SRD5A3 SRGAP3 SRPX2 SSUH2 ST8SIA2 STEAP2 STMN2 STUM STX1B STXBP5L SULF1 SULT1C4 SULT4A1 SYN1 SYN2 SYNPR SYPL2 SYT3 TAGLN3 TAS1R1 TCN1 TDRD10 TENM2 TEX15 TFAP2A TFCP2L1 TFPI2 TGFBI THRB TIAM1 TIMP3 TINCR TLCD1 TLL2 TLR1 TMEM130 TMEM132C TMEM151A TMEM171 TMEM25 TMEM255A TMEM45A TNFRSF19 TNFRSF4 TOP2A TOX3 TPX2 TRABD2A TRIM51 TROAP TRPM1 TRPM6 TRPV2 TSGA10IP TSPAN7 TSPAN8 TTC21A TTK TTYH1 TULP1 TWIST1 TYMS UBA7 UBE2C UBE2T UGT8 ULBP1 UNC80 UPB1 VMO1 VNN2 VSIG10L VTN VWA5A WARS1 WDR86 WDR87 ZBTB20 ZC3H12B ZC4H2 ZDHHC15 ZDHHC19 ZDHHC22 ZFR2 ZMAT3 ZNF135 ZNF154 ZNF391 ZNF415 ZNF423 ZNF454 ZNF532 ZNF540 ZNF667 ZNF681 ZNF835 ZSCAN1 ZSCAN18

Column: mmc10.xlsx-0_35-Table_S9_Information_on_targets_and_targeted_signalling_pathways_for_drugs_correlated_with_CRGs
Caption: Table S9. Information on targets and targeted signaling pathways for drugs correlated with CRGs, related to Figure 2
Genes (13): ATP7A ATP7B CDKN2A DLAT DLD FDX1 GCSH GLS LIAS LIPT1 PDHA1 PDHB SLC31A1

Column: mmc6.xlsx-TCGA_pancan_delta_meth_subset-Table_S5_The_differential_methylation_of_CRGs_in_cancers; mmc7.xlsx-TCGA_pancan_correlation_expr_me-Table_S6_Spearman_correlation_between_the_mRNA_expression_of_CRGs_and_their_gene_promoter_methylation_levels
Caption: Table S5. The differential methylation of CRGs in cancers, related to Figure 2
Genes (15): ATP7A ATP7B CDKN2A DBT DLAT DLD DLST FDX1 GCSH GLS LIAS LIPT1 MTF1 PDHA1 PDHB

Column: mmc4.xlsx-Sheet3-Unnamed_1
Caption: CDKN2A, DLAT, GCSH, and SLC31A1, which were significantly upregulated in most cancers (Figure 2A, **Table S3**)  Table S3. Aberrant expression of individual CRGs between paired tumor and normal tissue samples across cancer types in the TCGA, TARGET, and GTEx datasets, related to Figure 2
Genes (14): ATP7A ATP7B CDKN2A DBT DLAT DLD DLST FDX1 GCSH LIAS LIPT1 PDHA1 PDHB SLC31A1

Column: mmc11.xlsx-cor-Table_S10_The_Spearman_s_correlation_between_CPI_and_mutational_profiles_of_genes_in_different_carcinogenic_pathways_across_TCGA_cancers
Caption: Table S10. The Spearman’s correlation between CPI and mutational profiles of genes in different carcinogenic pathways across TCGA cancers, related to Figure 5
Genes (43): ARID1A ARID1B ASH2L ASXL2 ASXL3 ATM B2M BAP1 BCL7C BRAF BRCA1 BRCA2 CCNE1 CD274 CDKN2A CTLA4 DNMT1 EGFR ERBB2 EZH2 FANCD2 FBXW7 HAVCR2 HCFC1 HRAS IDO1 KDM6A KRAS MAP2K1 MAPK9 MCL1 MYC NF1 NOTCH1 NOTCH2 NOTCH3 PDCD1LG2 PIK3CA PTEN RB1 SMARCA4 SMARCAD1 TP53

Column: mmc5.xlsx-HR-Table_S4_The_hazard_ratio_of_univariate_COX_survival_analysis_for_all_16_individual_CRGs_across_TCGA_33_cancer_types; mmc9.xlsx-Sheet1-Table_S8_The_Spearman_s_correlation_between_the_expression_of_transcription_factors_and_targeted_CRGs; mmc3.xlsx-TCGA_pancan_correlation_cnv_exp-Unnamed_1; mmc8.xlsx-Sheet1-Table_S7_The_Spearman_s_correlation_between_the_expression_of_miRNA_and_targeted_CRGs
Caption: Table S4. The hazard ratio of univariate COX survival analysis for all 16 individual CRGs across TCGA 33 cancer types, related to Figure 2
Genes (16): ATP7A ATP7B CDKN2A DBT DLAT DLD DLST FDX1 GCSH GLS LIAS LIPT1 MTF1 PDHA1 PDHB SLC31A1

Column: mmc9.xlsx-Sheet1-Unnamed_1
Caption: that regulators significantly associated with gene expression are involved in the regulation of CRGs (**Table S8**)  Table S8. The Spearman’s correlation between the expression of transcription factors and targeted CRGs, related to Figure 2
Genes (350): AEBP2 AFF4 AHR AR ARID3A ARNT ARRB1 ASCL1 ASCL2 ATF1 ATF2 ATF3 ATF5 ATF7IP ATOH1 ATRX BACC1 BACH1 BACH2 BARHL1 BARX2 BATF BCL11A BCL3 BCL6 BCOR BDP1 BHLHE40 BMAL1 BMI1 BRCA1 BRD2 BRD3 BRD4 BRD7 BRF1 BRF2 BTAF1 CAMTA2 CARM1 CASP8AP2 CASZ1 CBFB CBX2 CBX3 CBX4 CBX8 CCNT2 CDK2 CDK7 CDK8 CDK9 CDX2 CEBPA CEBPB CEBPD CEBPZ CENPA CHD1 CHD3 CHD4 CHD7 CIITA CLOCK CREB1 CREB3 CREBBP CREM CTBP2 CTCF CTCFL CTNNB1 CUX1 DBP DDX5 DLX2 DLX4 DMRT1 DUX4 E2F1 E2F2 E2F3 E2F4 E2F6 E2F7 E2F8 EBF1 EED EGLN2 EGR1 EGR2 EHF EHMT2 ELF1 ELF2 ELF3 ELF5 ELK1 ELK3 ELK4 ELL2 EMX1 EOMES EP300 EPAS1 ERF ERG ERMAP ESR1 ESR2 ESRRA ETS1 ETS2 ETV1 ETV4 ETV5 ETV6 ETV7 EWSR1 EZH1 EZH2 FANCD2 FLI1 FOS FOSL1 FOSL2 FOXA1 FOXA2 FOXD2 FOXG1 FOXH1 FOXK1 FOXM1 FOXO3 FOXO4 FOXP1 FOXP2 FOXP3 GABPA GATA1 GATA2 GATA3 GATA4 GATA6 GATAD1 GFI1B GLI1 GLI2 GLIS1 GLIS2 GLIS3 GLYR1 GMEB1 GMEB2 GRHL1 GRHL2 GRHL3 GTF2B GTF2I GTF3C1 GTF3C2 HAND1 HAND2 HBP1 HCFC1 HDAC1 HDAC2 HDAC3 HDAC6 HDAC8 HES1 HES4 HEY1 HIF1A HINFP HIRA HIVEP1 HMGN1 HMGN3 HNF1B HNF4A HNF4G HNRNPL HOXA1 HOXA13 HOXA4 HOXA5 HOXA6 HOXA7 HOXA9 HOXB13 HOXB4 HOXB7 HOXC11 HOXC6 HOXC8 HSF1 HSF2 ICE1 ICE2 ID3 IKZF1 IRF1 IRF2 IRF3 IRF4 IRF5 ISL1 JAZF1 JMJD6 JUN JUNB JUND KAT2A KAT2B KAT5 KAT8 KDM1A KDM4A KDM4C KDM5A KDM5B KDM5C KLF1 KLF10 KLF15 KLF3 KLF4 KLF5 KLF9 KMT2A KMT2B L3MBTL2 LEF1 LHX2 LIN9 LMNB1 LMO2 LYL1 MAF MAFB MAFF MAFG MAFK MAX MAZ MBD2 MBD3 MBD4 MECOM MECP2 MED1 MED12 MEF2A MEF2C MEIS1 MEIS2 MITF MNT MSX1 MTA3 MXI1 MYB MYBL1 MYBL2 MYC MYH11 MYOD1 MZF1 NANOG NCOR1 NCOR2 NFAT5 NFATC1 NFE2 NFE2L2 NFIC NFKB2 NFYA NFYB NFYC NIPBL NKX2-1 NKX2-5 NKX3-1 NOTCH1 NPAT NR1H3 NR2C2 NR2F1 NR2F2 NR3C1 NR4A1 NR5A2 NRF1 NRIP1 OGT ONECUT1 ORC1 OTX2 PALB2 PAX3 PAX5 PAX6 PBX1 PBX2 PBX3 PCGF2 PCGF6 PDX1 PGR PHF20 PHF8 PIAS1 PIAS4 PITX1 PML POLR2A POLR3A POLR3G POU2F1 POU2F2 POU5F1 PPARG PPARGC1A PRAME PRDM1 PRDM14 PRKDC RAC3 RAD21 RARA RARG RB1 RBBP5 RBCK1 RBL1 RBL2 RBPJ RCOR1 RELA REPIN1 REST RFX2 RFX3 RFX5 RNF2 RORA RUNX1 RUNX1T1

Column: mmc19.xlsx-immune-Unnamed_2
Caption: of each sample using the "GSVA" R package.29 Detailed information is available in the **Table S18**  Table S18. Gene signatures mentioned in the study for GSVA analysis, related to Figures 3 and 4
Genes (95): ABAT ABCB7 ABCD1 ABL1 ACADM ACO2 ACP5 ACTA2 ADAM28 ADAMTS3 ADRM1 AIF1 AIM2 AKT3 ALDOA ALKBH2 ASB2 ASGR2 ATM AURKA AXL B2M B3GAT1 BLM BRCA1 BTN2A2 BUB1 CA9 CACNA1H CAV1 CBX6 CCL17 CCL2 CCL3L1 CCNA2 CCNB2 CCNH CCR2 CD19 CD22 CD274 CD28 CD70 CD8A CDH5 CETN2 CLDN3 COL1A1 COX8A CREB5 CSF2 CTNNB1 CTPS1 CXCL8 CXCL9 CYP27A1 DNA2 EFNB3 EGFR EXO1 FEN1 FGFR3 FN1 FOXF1 FOXP3 GIPR H2AC11 H2AZ2 HLA-A HLA-DRA HNRNPM HSD3B1 IDH1 IDO1 IFNG IL10 IL17A IL4 KDM6B MKI67 MPO NKG7 NOS2 NOS3 NT5C2 NT5E PDCD1 PPARG PPP2R1A SLC3A2 SNAI1 TBX21 TIGIT TNF VEGFA

Column: mmc19.xlsx-immune-Unnamed_3
Caption: of each sample using the "GSVA" R package.29 Detailed information is available in the **Table S18**  Table S18. Gene signatures mentioned in the study for GSVA analysis, related to Figures 3 and 4
Genes (63): ABCD4 ACAA1 AHCYL1 AHSA1 ALDOB AQP9 ARG1 AXL BIRC3 C1QC CCL1 CCL22 CCL7 CD101 CD14 CD160 CD180 CD274 CD40 CD72 CDA CDK5R1 CFP COL1A1 COL1A2 CPA3 CSF3 CSRP2 CTLA4 CXCL1 CXCL10 CYBB DAB2 DDX55 ELANE ESCO2 GOT1 GZMA HLA-B HLA-DRB1 HSD3B2 IFNB1 IGFBP3 IL17RA IL2 IL5 ITK KDR MMP9 MRC1 MS4A1 NDUFAB1 NT5E PPP2R1B SLC25A6 SMCO4 SNAI2 TBX21 TFF1 TGFB1 TNF VEGFB VLDLR

Column: mmc19.xlsx-immune-Unnamed_4
Caption: of each sample using the "GSVA" R package.29 Detailed information is available in the **Table S18**  Table S18. Gene signatures mentioned in the study for GSVA analysis, related to Figures 3 and 4
Genes (64): ACAA2 ADA ADAM8 ADRA2A ALDH1A2 ALDOC AOX1 AP2A1 ASGR1 ATP5MC1 BRIP1 BST2 BTN3A2 C1GALT1C1 C2CD4A C5orf15 CAPG CCL1 CCL14 CCL8 CD109 CD2 CD244 CD3D CD40LG CD79B CETN3 CHST15 CLEC5A CMA1 COG2 COL1A2 COL5A1 CTLA4 CXCL11 CXCL12 CXCL2 DAPK1 DDX17 DYRK2 FLT1 GDF15 GOT2 GZMB HAPLN1 HLA-C HLA-DMA IFNA2 IL10 IL13 IL1B IRAG2 LDHB MMP2 MSR1 NIBAN3 PDCD1 PGD PRTN3 TGFB2 TNFRSF13C TNFRSF4 TWIST1 VEGFC

Column: mmc19.xlsx-immune-Unnamed_5
Caption: of each sample using the "GSVA" R package.29 Detailed information is available in the **Table S18**  Table S18. Gene signatures mentioned in the study for GSVA analysis, related to Figures 3 and 4
Genes (64): ACAD8 ACADM ACTA2 ADK AHCYL2 AKR1B10 ALDH3A2 AP2A2 ATP5MC2 B2M BCL6 BLK C1orf54 C2CD4B CCL20 CCL23 CCL26 CCL28 CCL3 CCL3L3 CCT6B CD163 CD1D CD3E CD86 CDH2 CDHR1 CDK2 CNPY3 COL4A1 COX6B1 CR2 CTSG CX3CL1 CXCL5 CYBB DLC1 ENO1 FCRL1 FOSB FOXP3 HIGD1A HLA-DPA1 ICOS IHH IL10 IL21 LAG3 MMP1 MYH14 NCR1 PDGFC PGLS PRF1 PRKAA2 RPL37A S100A12 SLC2A6 SOCS3 TGFB3 TNFRSF18 TWIST2 VCAM1 XCL1

Column: mmc19.xlsx-immune-Unnamed_6
Caption: of each sample using the "GSVA" R package.29 Detailed information is available in the **Table S18**  Table S18. Gene signatures mentioned in the study for GSVA analysis, related to Figures 3 and 4
Genes (64): AAAS ACADSB AGXT2 AKR1C1 ALCAM ALDH9A1 AP2B1 APOBEC3A ARHGAP15 ATP5MC3 CA2 CARD8 CCL11 CCL26 CCL3 CCL4 CCND1 CCR2 CCR4 CCR8 CD19 CD200 CD207 CD37 CD3G CMKLR1 CNPY4 COL3A1 CRTAM CSF1R CXCL8 CXCR1 CXCR4 DCAF12 DNAJC12 ENO2 FCRL3 FGF2 GATA3 GZMK HLA-DPB1 IDH3A IHH IL22 IL6 ITGA4 KLRC2 MMP3 NDUFB7 NOTCH3 PDCD1LG2 PFKFB4 PRKAB2 PTGS2 RRP12 TAP1 TBX21 TNFRSF17 TNFRSF9 TNFSF10 UPK3A VWF WNT7B ZEB1

Column: mmc19.xlsx-immune-Unnamed_7
Caption: of each sample using the "GSVA" R package.29 Detailed information is available in the **Table S18**  Table S18. Gene signatures mentioned in the study for GSVA analysis, related to Figures 3 and 4
Genes (63): ACADVL ACTG1 AKR1C3 AKR7A3 ALOX15 AMPD1 AP2M1 ATP5F1A ATP6V1F B3GALNT1 BMP7 BTLA CASP5 CCL18 CCL4 CCL5 CCNE1 CCR4 CCR8 CD27 CD300LB CD302 CD3D CD83 CDH5 CPM CREB1 CSF2RA CXCL8 CXCR2 DRC2 DUSP6 DYNLL1 ENO3 FAP FCGR2A FCRL5 GOT1 GPR183 HLA-DMB IKZF4 IL21 IL3RA IL4I1 IRF5 KITLG KLRK1 L1CAM MIF MMP12 MS4A1 NANP NCOR2 NDUFAB1 OCLN PRKAG2 STAT4 TAP2 TNFRSF13B VTN XCR1 ZAP70 ZEB2

Column: mmc19.xlsx-immune-Unnamed_8
Caption: of each sample using the "GSVA" R package.29 Detailed information is available in the **Table S18**  Table S18. Gene signatures mentioned in the study for GSVA analysis, related to Figures 3 and 4
Genes (60): A2M ACAT1 ACLY AKR1C4 AMPD2 AMT ANXA5 AQP3 ASPA ATP5F1B AURKA BBS12 CCNB1 CCR10 CD209 CD22 CD226 CD3E CD80 CD84 CDH2 CEACAM3 CNR1 CRTC2 CSF1R CTSZ CX3CR1 CXCL5 CXCR1 FCGR2B FCGR3B FCN1 FCRLA FLT1 G6PC2 GNAI1 GNLY GOT2 GPR137B GPRC5C HAVCR2 HLA-DQB1 HSPA9 IKZF2 IL12A IL12RB2 IL6 LGALS7 LIPA LRP1 MAGED1 MMP25 MMP7 MMRN1 NR4A3 SEMA5A SIGLEC1 SLC2A14 TAPBP TNFRSF17

Column: mmc19.xlsx-immune-Unnamed_9
Caption: of each sample using the "GSVA" R package.29 Detailed information is available in the **Table S18**  Table S18. Gene signatures mentioned in the study for GSVA analysis, related to Figures 3 and 4
Genes (53): ACO2 AGXT2 AKR1A1 AMPD3 AP2S1 APOA1 ARL1 ATP5F1D ATP5MG ATP6V1B2 AURKB BST1 CCL5 CCR7 CD177 CD248 CD33 CD3G CD68 CD79A CD86 CHRM3 CNR2 COX7C CRTC3 CSF1 CSF1R CXCL1 CXCR2 ENG FASLG FCGR3A FGF2 FTL G6PC3 GNPDA2 GRIN1 GZMH HAL HDAC9 HLA-DQA1 IL12B IL17C LAMP3 LGALS9 LRP1 MMP11 NUCB2 PGF SCN5A SCNN1G ST3GAL6 TIGIT

Column: mmc19.xlsx-immune-Unnamed_10
Caption: of each sample using the "GSVA" R package.29 Detailed information is available in the **Table S18**  Table S18. Gene signatures mentioned in the study for GSVA analysis, related to Figures 3 and 4
Genes (54): AFG3L2 AKR1B1 APOA2 APRT ATIC ATP5F1E ATP6V0E1 ATP6V1A CCR3 CD151 CD28 CD36 CD40LG CD69 CD79B CFL1 CIITA CLEC14A COL6A1 CSF2 CSF2RA CXCL5 CXCR3 CYTH1 DEPDC5 DPYSL4 DUSP2 E2F1 EIF1 ERBB3 FERMT3 FFAR2 G6PC1 GNG7 GNLY GPR18 GPT HDGFL2 HLA-DQA1 HLA-E HSPA6 IL17F IL23A INKA2 LAMA3 LRRC42 NRP2 OFD1 PLIN5 PLOD2 PRKAA2 SLC25A4 TBX21 VSIR

Column: mmc19.xlsx-immune-Unnamed_11
Caption: of each sample using the "GSVA" R package.29 Detailed information is available in the **Table S18**  Table S18. Gene signatures mentioned in the study for GSVA analysis, related to Figures 3 and 4
Genes (50): ADAMTS4 AIFM1 ALDOA APOA4 ARG2 ATP5F1A ATP5PB BCL2L1 BLK CD47 CD5 CD83 CD8A CDK5 CEBPA COL6A2 CSF3R DAXX DAZAP2 EIF4A1 EOMES ESCO2 FFAR2 G6PD GPSM3 GPX4 HVCN1 IFNG IL17RC ITGA9 KDR KLRC1 KRT19 KRT86 LAMB3 MARCO MICAL3 MMRN2 MYBL2 OGT OSBPL1A PDE6C PGLYRP1 PORCN PRKAB2 SLC25A5 SLC2A13 TSPAN8 UPB1 VSIR

Column: mmc19.xlsx-immune-Unnamed_12
Caption: of each sample using the "GSVA" R package.29 Detailed information is available in the **Table S18**  Table S18. Gene signatures mentioned in the study for GSVA analysis, related to Figures 3 and 4
Genes (47): ADA2 ADAMTS5 ALAS1 ALDOB ANGPT1 APOB ARG1 ATP5F1C BUB1 C1QB CAPZA1 CAT CD48 CD8A CETN3 COL6A3 CTBS CXCR4 DGKH EPCAM ETS1 FCRL5 FPR1 FUT4 GAPDH GPT IL10RB IL17RE IL18BP KIR2DL4 LAMC2 MAK MLST8 MMP12 NDUFA1 PDE4B PDIA4 PDK3 PKD2L2 PRKAG2 PSMC4 RNASE3 RUBCN SLC25A6 SPIB TNFSF4 TRAT1

Column: mmc19.xlsx-immune-Unnamed_13
Caption: of each sample using the "GSVA" R package.29 Detailed information is available in the **Table S18**  Table S18. Gene signatures mentioned in the study for GSVA analysis, related to Figures 3 and 4
Genes (45): ABCB11 ADIPOQ ALDH6A1 ALDOC ANGPT2 APOC2 ASL ATP5ME CD52 CD8B CDA CLEC10A CSE1L CXCL12 CXCR1 CYP4B1 DLL4 ELMOD3 EOMES EXO1 FPR2 GCK GPR65 HLA-DOB ICAM2 ICOSLG IL23A IL4R IL6R KLRF1 LILRA5 LOX MNDA NCF1 NUP35 PAX5 PHLDA1 PLK1 S100A4 SERTAD2 SNURF TH TNC UPP1 UQCRQ

Column: mmc19.xlsx-immune-Unnamed_14
Caption: of each sample using the "GSVA" R package.29 Detailed information is available in the **Table S18**  Table S18. Gene signatures mentioned in the study for GSVA analysis, related to Figures 3 and 4
Genes (42): ABCA1 AMY2B APOC3 ARL2 ASNS ATP1B1 ATP5MF ATP6V1G1 CCNB1 CD53 CLEC4A CXCR2 DCK DPYD ELN ENTPD5 EXOC6 FBLN1 FRAT2 GALK2 GEMIN6 GLS2 GPX2 GZMB HIVEP2 IL21R IL32 IL5RA ILDR1 ITGAL LGALS1 MRC1 PLA2G4A RDX SIGLEC8 SIRPA SPCS3 STAP1 STEAP4 TEK TNFSF9 UGT1A7

Column: mmc19.xlsx-immune-Unnamed_15
Caption: of each sample using the "GSVA" R package.29 Detailed information is available in the **Table S18**  Table S18. Gene signatures mentioned in the study for GSVA analysis, related to Figures 3 and 4
Genes (43): ABCG5 ALDOB AMY2A APOE ASS1 ATP5F1A ATP5MG CACNA1A CCL15 CCNA1 CD59 CD70 COL5A1 CSF1R DCTD DGAT2 ERBB3 FGFBP2 GAD1 GLS GNLY GPR27 IARS1 ITGAM KIR2DS1 LAMP2 LONRF3 LUM MAPK7 MARCKSL1 MCM2 METTL21A MGAM MS4A6A P2RY10 P2RY14 PNOC RAB27B RRAGD SLC25A5 SLC6A4 TMED2 VWF

Column: mmc19.xlsx-immune-Unnamed_16
Caption: of each sample using the "GSVA" R package.29 Detailed information is available in the **Table S18**  Table S18. Gene signatures mentioned in the study for GSVA analysis, related to Figures 3 and 4
Genes (42): ABCG8 AMY1A APOM ATP5F1B ATP5PO BTNL8 C5AR2 CACNA1E CD6 CDH5 CEACAM8 COL11A1 COX6A1 CSF1 CTSS DACH1 DGUOK ENG F11R FCRL2 GLUD1 GPT2 HSD17B2 ITK KIR2DS2 KLHL7 KLRF1 KRT20 LILRB5 MBP MCM6 MFAP5 PARVG PELO PTGS2 RBMS3 SAT1 SH2D6 SP100 SPAG4 TACSTD2 TOGARAM2

Column: mmc19.xlsx-immune-Unnamed_17
Caption: of each sample using the "GSVA" R package.29 Detailed information is available in the **Table S18**  Table S18. Gene signatures mentioned in the study for GSVA analysis, related to Figures 3 and 4
Genes (37): ATP5F1C ATP5PD BACH2 CACNB2 CD68 CHST1 CLIC2 COX5B CXCR2 DAPK2 DBI DPYD EGR3 FCAR GLUD2 GZMA HLCS INPP5F KIF11 KIR2DS5 KLRG1 KRT7 KRT80 MMP15 MMP3 NAGLU NOS2 PLEK PSAP RNASE2 RNF125 SH2D1B SNCG SYNM TAT TNIP2 TXNIP

Column: mmc19.xlsx-immune-Unnamed_18
Caption: of each sample using the "GSVA" R package.29 Detailed information is available in the **Table S18**  Table S18. Gene signatures mentioned in the study for GSVA analysis, related to Figures 3 and 4
Genes (37): ABCA1 ACADL ADGRE3 ARSB ATP5F1D ATP5PF BCAT2 BST1 CACNB3 CD7 COX7A2L CR2 CYRIA DPP4 DPYS ECHS1 GOT1 GSTA1 GZMH HSPA4 IGF1 KNTC1 LAMC1 MMP2 MS4A2 NCR3 NOX1 PILRA PNPLA6 PRSS23 PTGER2 RAB38 SRA1 STAP1 TMPRSS3 TNFRSF10C ZNF292

Column: mmc19.xlsx-immune-Unnamed_19
Caption: of each sample using the "GSVA" R package.29 Detailed information is available in the **Table S18**  Table S18. Gene signatures mentioned in the study for GSVA analysis, related to Figures 3 and 4
Genes (33): ABCB1 ACACB ACADL ACADM ATP5F1E B3GAT1 BASP1 BCAT1 BTD CD96 CREB3L4 CYB5A DMAC2L ENTPD1 FASLG GATA3 GOT2 GZMK HSPB6 ITGA2B LCORL LRRC32 NUF2 PDGFRB PLAU PRDX3 PTGES2 PTGIR SLC2A4 TAGAP TCL1A TMBIM6 TNFRSF6B

Column: mmc19.xlsx-immune-Unnamed_20
Caption: of each sample using the "GSVA" R package.29 Detailed information is available in the **Table S18**  Table S18. Gene signatures mentioned in the study for GSVA analysis, related to Figures 3 and 4
Genes (33): ACADS ADAMTS12 ADCY1 AKNA ATP5MC1 B3GAT2 BCKDK BDH1 BIRC5 BSG CFHR3 CHST12 CSF1 CSF3R CYC1 CYP4F12 ENTPD2 FCGR1A GABARAP GPI IGSF6 IL2RB ISM2 LMNB1 MC5R MTHFD1 PDGFRA PQBP1 PRC1 S100A8 ST8SIA4 TREM1 ZCCHC2

Column: mmc19.xlsx-immune-Unnamed_21
Caption: of each sample using the "GSVA" R package.29 Detailed information is available in the **Table S18**  Table S18. Gene signatures mentioned in the study for GSVA analysis, related to Figures 3 and 4
Genes (30): ACADVL ADCY2 ANK1 ARHGAP25 ATP5MC2 B3GAT3 BHMT CD38 CDC25C CHRM3 CSNK2A2 ENTPD3 FN1 GPT2 GPX1 HK3 HMGCS2 HMMR HSD17B10 ID4 ITIH2 LCK MICA PSAT1 S100A9 SDHC SLC18A2 STAB1 TEX264 TREML1

Column: mmc19.xlsx-immune-Unnamed_22
Caption: of each sample using the "GSVA" R package.29 Detailed information is available in the **Table S18**  Table S18. Gene signatures mentioned in the study for GSVA analysis, related to Figures 3 and 4
Genes (28): ABCB6 ACHE ADCY3 AMPD2 ANKRD22 ATP5MC3 BBOX1 CCL21 CDC7 CLEC7A CSTA CTRC ENTPD4 FSTL1 GPT IKZF1 KDM4C KRT23 LIPE MPL MPZL1 NCAM1 NDUFAF1 RGS1 RHOA SIM2 VDAC1 VNN1

Column: mmc19.xlsx-immune-Unnamed_23
Caption: of each sample using the "GSVA" R package.29 Detailed information is available in the **Table S18**  Table S18. Gene signatures mentioned in the study for GSVA analysis, related to Figures 3 and 4
Genes (27): ACACB ACLY ADCY4 ATP5ME B3GALT2 B3GNT2 CBS CD27 CENPF CLTB COL23A1 CS CSTB ENTPD5 FABP1 FES FUCA1 H6PD KIR2DS4 MECOM NCR2 NKG7 PFKFB2 PROK2 RTKN2 SLC25A37 UQCR10

Column: mmc19.xlsx-immune-Unnamed_24
Caption: of each sample using the "GSVA" R package.29 Detailed information is available in the **Table S18**  Table S18. Gene signatures mentioned in the study for GSVA analysis, related to Figures 3 and 4
Genes (27): ACADVL ADCY5 ATP5MF B3GNT3 C1orf162 CAMTA1 CD38 CLPS CNDP2 COL4A4 COX7A2L CTPS1 CXCR6 ENTPD6 FABP5 GBP3 GLUD2 HK1 KIRREL3 MSX2 NPL NRP1 PIK3IP1 RALB SAMSN1 SCD TNFSF14

Column: mmc19.xlsx-immune-Unnamed_25
Caption: of each sample using the "GSVA" R package.29 Detailed information is available in the **Table S18**  Table S18. Gene signatures mentioned in the study for GSVA analysis, related to Figures 3 and 4
Genes (26): ADCY6 ATP5MG B4GALT1 CCR9 CLEC17A COL5A3 COX5A CTH CTSD CYP24A1 DHFR ECH1 FADD FZD2 GLRX GLS2 HK2 KLF5 NDUFAB1 PAXIP1 PDCD1LG2 PTRH2 RETNLB SDCBP SELL TREML4

Column: mmc19.xlsx-immune-Unnamed_26
Caption: of each sample using the "GSVA" R package.29 Detailed information is available in the **Table S18**  Table S18. Gene signatures mentioned in the study for GSVA analysis, related to Figures 3 and 4
Genes (26): ADCY7 AGPS ATP5PB B4GALT2 CD40 CLEC9A COX4I1 COX5B CPS1 CYP27B1 DAB1 EVI5 FST GASK1B GMPR GPT GRB2 HK3 MFAP3L NFATC2IP PDCD6 RNF141 SMAD6 TIMM13 TRAT1 VNN2

Column: mmc19.xlsx-immune-Unnamed_27
Caption: of each sample using the "GSVA" R package.29 Detailed information is available in the **Table S18**  Table S18. Gene signatures mentioned in the study for GSVA analysis, related to Figures 3 and 4
Genes (24): ADCY8 ATP5PD B4GALT3 CENPA COX6A1 CRYM CYP8B1 DLEU7 GATA2 GMPR2 GSTA4 HNMT LDHA LST1 MICB MINPP1 NDUFA2 PLIN2 POU5F1 PRDX1 PTGDR2 SEC14L1 XPO6 ZAP70

Column: mmc19.xlsx-immune-Unnamed_28
Caption: of each sample using the "GSVA" R package.29 Detailed information is available in the **Table S18**  Table S18. Gene signatures mentioned in the study for GSVA analysis, related to Figures 3 and 4
Genes (23): ADCY9 ATP5PF B4GALT4 BCL2 CLEC4C COX6B1 CSAD CTRB1 DOC2B FDXR FOXQ1 GMPR GPX1 HELLS IFT80 KIR2DL1 LDHB MSRB1 NDUFB4 RAE1 RPS24 SLC15A3 SLC2A11

Column: mmc19.xlsx-immune-Unnamed_29
Caption: of each sample using the "GSVA" R package.29 Detailed information is available in the **Table S18**  Table S18. Gene signatures mentioned in the study for GSVA analysis, related to Figures 3 and 4
Genes (22): ATP5PO B4GALT5 CD4 CDC5L CDO1 CHST6 COX6C CYB5A EMP1 EMP3 FDX1 GATA2 GMPS HDC IL26 KIR2DL3 LDHC PFKFB1 PHB2 RAET1E RPS7 TNFAIP2

Column: mmc19.xlsx-immune-Unnamed_30
Caption: of each sample using the "GSVA" R package.29 Detailed information is available in the **Table S18**  Table S18. Gene signatures mentioned in the study for GSVA analysis, related to Figures 3 and 4
Genes (22): ATP6AP1 B4GALT6 CD300LF COX7B F12 FASN FGF18 GATA3 GDA GLA HEY1 HIBADH KIR3DL1 LAIR2 LDHD NME8 PMM2 RPS9 SIGLEC7 SLC25A19 SLC25A3 UBD

Column: mmc19.xlsx-immune-Unnamed_31
Caption: of each sample using the "GSVA" R package.29 Detailed information is available in the **Table S18**  Table S18. Gene signatures mentioned in the study for GSVA analysis, related to Figures 3 and 4
Genes (21): ABTB1 ACTR3 AHR ALDH7A1 ATP6V0B B4GALT7 COX7C DBNL DHFR EMX2 FRMD4A FURIN FUT5 GNA11 HOXA1 HPRT1 ISG20 KIR3DL2 NDUFA8 PCK1 SIGLEC9

Column: mmc19.xlsx-immune-Unnamed_32
Caption: of each sample using the "GSVA" R package.29 Detailed information is available in the **Table S18**  Table S18. Gene signatures mentioned in the study for GSVA analysis, related to Figures 3 and 4
Genes (20): AKR1C1 AMD1 ATP6V0C CCL13 COX8A CRYBB1 ENO3 FASN FZR1 GAB3 GLB1 GNA14 GPI HS2ST1 IMPDH1 KLHL21 NCR1 PCK2 RAB1A TYRO3

Column: mmc19.xlsx-immune-Unnamed_33
Caption: of each sample using the "GSVA" R package.29 Detailed information is available in the **Table S18**  Table S18. Gene signatures mentioned in the study for GSVA analysis, related to Figures 3 and 4
Genes (18): AKR1C2 ATP6V0E1 CHST12 COX11 CTH FOSL1 GATM GNA15 GUSB HDC HRH1 HS3ST1 IMPDH2 PFKFB1 PHRF1 SLA SLC19A1 UQCRC1

Column: mmc19.xlsx-immune-Unnamed_34
Caption: of each sample using the "GSVA" R package.29 Detailed information is available in the **Table S18**  Table S18. Gene signatures mentioned in the study for GSVA analysis, related to Figures 3 and 4
Genes (18): ADORA2B AK1 AKR1C3 ATP6V1C1 BCL11B CALM1 CLIC3 COX4I1 COX7A2 FOLR2 GFPT2 GNAS HLA-DQA2 IGFBP5 ODC1 PFKFB2 TSLP WNT5B

Column: mmc19.xlsx-immune-Unnamed_35
Caption: of each sample using the "GSVA" R package.29 Detailed information is available in the **Table S18**  Table S18. Gene signatures mentioned in the study for GSVA analysis, related to Figures 3 and 4
Genes (17): AK2 AKR1C4 ALDH1L1 ATP6V1D CD44 CDH3 CYC1 DDC GNB1 GPR25 HOMER1 IVNS1ABP KANK2 PFKFB3 SIGLEC5 SLC7A7 TIMM13

Column: mmc19.xlsx-immune-Unnamed_36
Caption: of each sample using the "GSVA" R package.29 Detailed information is available in the **Table S18**  Table S18. Gene signatures mentioned in the study for GSVA analysis, related to Figures 3 and 4
Genes (17): AK5 AKR1D1 ALDH9A1 ATP6AP1 ATP6V1E1 CYCS GNB2 GREM2 KIR2DL2 LDB3 MTHFS MYL6B PFKFB4 PGM2L1 SLAMF9 SLC25A12 SPP1

Column: mmc19.xlsx-immune-Unnamed_37
Caption: of each sample using the "GSVA" R package.29 Detailed information is available in the **Table S18**  Table S18. Gene signatures mentioned in the study for GSVA analysis, related to Figures 3 and 4
Genes (15): ALB ATP6V1F CHST4 CMPK1 COXFA4 GLUD1 GNB3 HAVCR1 LGMN NAA16 PFKL SDHA SLC25A13 SLC25A16 TREM2

Column: mmc19.xlsx-immune-Unnamed_38
Caption: of each sample using the "GSVA" R package.29 Detailed information is available in the **Table S18**  Table S18. Gene signatures mentioned in the study for GSVA analysis, related to Figures 3 and 4
Genes (13): AKR1B1 ATP6V1G1 COX5A CRYL1 DEPDC1 GLUD2 GNB4 GPHN GUK1 HSD11B1 PFKM SDHB UBASH3A

Column: mmc19.xlsx-immune-Unnamed_39
Caption: of each sample using the "GSVA" R package.29 Detailed information is available in the **Table S18**  Table S18. Gene signatures mentioned in the study for GSVA analysis, related to Figures 3 and 4
Genes (13): ABCD1 ATP6V1H DERA GCKR GNGT1 HADHA HUNK PFKP QDPR SDHD SHMT1 TK2 YBX2

Column: mmc19.xlsx-immune-Unnamed_40
Caption: of each sample using the "GSVA" R package.29 Detailed information is available in the **Table S18**  Table S18. Gene signatures mentioned in the study for GSVA analysis, related to Figures 3 and 4
Genes (14): ALDH1A1 AMACR BAX CCDC88A CYP27B1 DLD DTYMK GNG3 IGF2 NDUFS4 PGAM1 SHMT2 SLC25A10 SLC2A12
